Paper: PMC9579410
Source: Rummagene, which extracts columns of genes from supplementary tables. Genes are given as human symbols even where the study used another organism, and not in the table's order.

Column: mmc2.xlsx-Table_S1-Table_S1_Primer_sequences_for_real_time_RT-PCR
Genes (6): PLA2G4B, ACOX1, NOX4, CETP, IL4I1, ALB

Column: mmc2.xlsx-Table_S3-Unnamed_6
Genes (82): SLC25A33, PTGDS, KIF1A, HSP90B1, TIMP2, SORBS2, ATP6V1C2, CALR, OBSCN, VSNL1, PTPRM, ALDH3A2, IL22RA2, REN, NCALD, ADAMTSL5, NUCB2, HSPB9, EHHADH, INPP1, IP6K2, USH1C, IQUB, SEC14L2, CKB, CCN5, P2RX2, ACOX1, IRS4, AHSG, TESMIN, RIDA, ACAA1, ALB, ATP8B3, PGM3, LCAT, PLA2G4B, VCAN, CETP, CHORDC1, CEPT1, IFT56, ALDOB, LCN15, MAN1B1, IL1R2, PI16, PDIA4, PDPR, ACSM5, ATP13A2, TMED3, MOGAT1, IGFBP2, SULT1B1, DMGDH, ANXA1, ASNS, MZT1, IL4I1, ASAH2, PRELID3A, PCP4, NOX4, PDIA6, DNAJB11, FGF13, GLI1, CCL19, TMTC1, CRELD2, SLC16A1, MTURN, TNFRSF14, TNIP3, TRPM7, PODN, TSHB, FFAR4, ACE, ACSM4
